Source: Rummagene, which extracts columns of genes from supplementary tables. Genes are given as human symbols even where the study used another organism, and not in the table's order.

Genes (14): GALNT1, GALNT10, GALNT11, GALNT12, GALNT13, GALNT14, GALNT2, GALNT3, GALNT4, GALNT5, GALNT6, GALNT7, GALNT8, GALNT9
Column: CJP2-11-e70042-s001.pdf-1-Gene_name

Paper: PMC12372492
